Paper: PMC5530081
Gene lists read by software from the paper's tables and supplementary files (Rummagene). Names were converted to human gene symbols, whatever the organism studied; row order is not kept.

Column: ol-14-02-1993.nxml--Gene_name
Caption: Sangon Biology Engineering Technology Service, Ltd. (Shanghai, China), and their sequences are reported in **Table I**  Primers used in quantitative polymerase chain reaction analysisDUSP1DUSP2DUSP4DUSP5DUSP6DUSP7DUSP9DUSP10CXCL16GAPDH
Genes (10): DUSP9, DUSP1, DUSP5, DUSP7, CXCL16, DUSP4, DUSP2, DUSP6, GAPDH, DUSP10
